Paper: PMC9718908
Gene lists read by software from the paper's tables and supplementary files (Rummagene). Names were converted to human gene symbols, whatever the organism studied; row order is not kept.

Column: 43556_2022_104_MOESM1_ESM.pdf-0-Gene_Primer
Caption: The multi-peaked distribution was regularly observed in each tumor-adjacent tissue group (Fig. **1**)  Additional file 1
Genes (5): EGFR, TP53I3, MYCBPAP, SLC7A1, ERBB2
